Paper: PMC12443328
Gene lists read by software from the paper's tables and supplementary files (Rummagene). Names were converted to human gene symbols, whatever the organism studied; row order is not kept.

Column: 41592_2025_2770_MOESM4_ESM.csv--gene
Genes (99): ACTA2, ACTG2, ADAMTS1, AGR3, AIF1, ALDH1A3, ANPEP, APCDD1, APOLD1, ASPN, BASP1, C1orf162, C7, CAPN8, CAV1, CAVIN1, CCL5, CD14, CD34, CD93, CFB, CFTR, CHGA, CLCA1, CLEC14A, CNN1, COL5A2, CRISPLD2, CTSK, CXCL2, CXCR4, DES, DMBT1, DST, EHF, EPCAM, FBLN1, FBN1, FGL2, FHL2, FSTL3, GEM, GKN2, GLIPR1, GNG11, GPRC5A, GPX2, IGF1, IL7R, KCNMA1, KRT20, LIF, LTBP2, LYVE1, MALL, MDM2, MEDAG, MEST, MKI67, MLPH, MMRN1, MPEG1, MS4A6A, MYC, MYH11, MYLK, NCOR2, OGN, PCNA, PCOLCE, PDGFRA, PDGFRB, PDPN, PECAM1, PLIN4, PMP22, PPARG, PPP1R1B, PRDM1, PTGDS, PTPRC, SEMA3C, SFRP2, SFRP4, SMIM24, SRPX, SST, TCF4, TCIM, TENT5C, TFF2, TFPI, THY1, TIMP4, TM4SF4, TMC5, TNC, VCAN, VWF

Column: 41592_2025_2770_MOESM5_ESM.csv--gene
Genes (99): ACTA2, ACTG2, ADAM28, ADAMTS1, ADGRL4, ADH1C, APCDD1, APOLD1, ARFGEF3, ASPN, BASP1, C7, CAPN8, CAV1, CAVIN1, CAVIN2, CCL5, CD34, CD8A, CD93, CFB, CHGA, CLIC6, CNN1, COL5A2, CRISPLD2, CTSK, CXCR4, CYTIP, DES, DPT, DST, EDN1, EHF, EPCAM, FBLN1, FBN1, FGL2, FHL2, FKBP11, GATM, GEM, GHRL, GKN2, GNG11, GPC3, GPX2, HMGCS2, IL1R2, IL7R, INMT, IRF8, KCNMA1, KIT, KLK11, LTBP2, LYVE1, MAMDC2, MCF2L, MDM2, MET, MFAP5, MLPH, MMRN1, MMRN2, MPEG1, MYC, MYH11, MYLK, MZB1, NCOR2, NPDC1, NTN4, OGN, PCNA, PDGFRA, PDGFRB, PECAM1, PLIN4, PMP22, PPARG, PRDM1, PTGDS, PTN, PTPRC, SEMA3C, SMIM24, SMYD2, SOX2, SST, TCIM, TENT5C, TFF2, TFPI, THY1, TMC5, TNC, VCAN, VWF

Column: 41592_2025_2770_MOESM6_ESM.csv--gene
Genes (375): ABCC11, ACE2, ACKR1, ACTA2, ACTG2, ADAM28, ADAMTS1, ADGRE1, ADGRL4, ADH1C, ADH4, ADIPOQ, AGER, AGR3, AHSP, AIF1, ALAS2, ALDH1A3, AMY2A, ANGPT2, ANPEP, APCDD1, APOA5, APOBEC3A, APOLD1, AQP2, AQP3, AQP8, AQP9, AR, ARFGEF3, ASCL1, ASCL3, ASPN, BAMBI, BANK1, BASP1, BBOX1, BCL2L11, BMX, BTNL9, C1orf162, C5orf46, C6orf118, C7, CA4, CAPN8, CAV1, CAVIN1, CAVIN2, CCDC39, CCDC78, CCL19, CCL27, CCL5, CCNB2, CCR2, CCR7, CD14, CD163, CD19, CD1A, CD1C, CD1E, CD2, CD247, CD27, CD274, CD28, CD300E, CD34, CD3D, CD3E, CD4, CD5L, CD68, CD69, CD70, CD79A, CD83, CD86, CD8A, CD93, CDH16, CDK1, CENPF, CFAP276, CFAP53, CFB, CFHR1, CFHR3, CFTR, CHGA, CIMIP1, CLCA1, CLCA2, CLEC10A, CLEC14A, CLEC4E, CLECL1, CLIC6, CNN1, COCH, COL17A1, COL5A2, COXFA4L3, CPA3, CRHBP, CRISPLD2, CSF2RA, CSF3, CTLA4, CTSG, CTSK, CXCL10, CXCL2, CXCL6, CXCL9, CXCR4, CYP1A1, CYP2A7, CYP2B6, CYP2F1, CYP3A4, CYP4B1, CYTIP, DERL3, DES, DIRAS3, DMBT1, DNAAF1, DNASE1L3, DPEP1, DPT, DST, DUSP2, ECSCR, EDN1, EDNRB, EGFL7, EGFR, EHF, ELF5, EPCAM, ERBB2, ERG, ESR1, FAS, FBLN1, FBN1, FCER1A, FCGR1A, FCGR3A, FCN1, FCN2, FGFBP1, FGFBP2, FGL2, FHL2, FKBP11, FOXA1, FOXI1, FOXJ1, FOXP3, FSTL3, FXYD2, GATA2, GATM, GCG, GDF15, GEM, GHRL, GKN2, GLIPR1, GLYATL1, GNG11, GNLY, GPC1, GPC3, GPR183, GPRC5A, GPX2, GYPA, GYPB, GZMA, GZMB, GZMK, HAMP, HAVCR2, HEMGN, HEPACAM2, HES4, HIGD1B, HMGCS2, HPGDS, HPX, IGF1, IGSF6, IL1R2, IL2RA, IL33R, IL3RA, IL7R, INMT, INS, IRF8, KCNK3, KCNMA1, KIT, KLK11, KLRB1, KLRC1, KLRD1, KNG1, KRT20, KRT7, LAG3, LAMP3, LGI4, LGR5, LIF, LILRA4, LILRA5, LILRB2, LILRB4, LPL, LTBP2, LY6D, LY86, LYVE1, MALL, MAMDC2, MARCO, MCEMP1, MCF2L, MDM2, MEDAG, MEF2C, MEST, MET, MFAP5, MKI67, MLANA, MLPH, MMRN1, MMRN2, MNDA, MPEG1, MRC1, MS4A1, MS4A2, MS4A4A, MS4A6A, MYBPC1, MYC, MYH11, MYLK, MZB1, NAT8, NCOR2, NKG7, NPDC1, NTN4, OGN, OPRPN, PCNA, PCOLCE, PCP4, PCSK2, PDCD1, PDGFRA, PDGFRB, PDPN, PEBP4, PECAM1, PGR, PLA2G7, PLAC9, PLCG2, PLD4, PLIN4, PMP22, PPARG, PPP1R1A, PPP1R1B, PPY, PRDM1, PRF1, PRG4, PROX1, PTGDS, PTN, PTPRC, PVALB, RAMP2, RAPGEF3, RBP5, RERGL, RETN, RGS16, RIDA, RND1, RTKN2, S100A1, S100A12, SCGB2A1, SCGN, SELE, SELL, SEMA3C, SERPINB2, SERPINB3, SERPINB9, SFRP2, SFRP4, SFTA2, SH2D3C, SLAMF1, SLAMF7, SLC18A2, SLC22A8, SLC26A2, SLC26A3, SLC4A1, SMIM24, SMYD2, SNAI1, SNCA, SNCG, SNTN, SOX17, SOX18, SOX2, SPDEF, SPI1, SPIB, SRPX, SST, STC1, STC2, STEAP4, TAC1, TAT, TBX3, TCF15, TCF4, TCIM, TCL1A, TENT5C, TFF2, TFPI, THAP2, THBS2, THY1, TIMP4, TM4SF18, TM4SF4, TMC5, TMEM100, TMEM174, TMEM52B, TNC, TNFRSF13B, TNFRSF17, TNFRSF9, TOP2A, TREM2, TSPAN19, UBE2C, UMOD, UPK3B, VCAN, VSIG4, VWA5A, VWF
